Paper: PMC9977524
Gene lists read by software from the paper's tables and supplementary files (Rummagene). Names were converted to human gene symbols, whatever the organism studied; row order is not kept.

Column: BMRI2023-9298728.nxml--Core_target_gene; BMRI2023-9298728.nxml--Target
Caption: key drug active molecule of Zanthoxylum bungeanum in the treatment of DM (Figure 6, **Table 3**)  The results of molecular dockingAKT1IL6HSP90AA1FOSJUN
Genes (5): AKT1 FOS HSP90AA1 IL6 JUN
